Paper: PMC7493991
Source: Rummagene, which extracts columns of genes from supplementary tables. Genes are given as human symbols even where the study used another organism, and not in the table's order.

Column: 41598_2020_Article_72148.nxml--Gene
Caption: reaction types. Further, we analyzed gene expression of Th17 associated markers such as IL-1β, Stat**3**  Correlation between IL-6R and IL-23R gene expression and other Th17 related inflammatory markersT1Rp < valueIL-1βIL-10IL-23RIL-23AIL-6RIL-6JAK1JAK2Stat-3IL-17AIL17FIL-17CIL-17DRORCIL-21IL-22CCL20CCL22IL-25IL-2TNF-α
Genes (15): IL2, IL22, RORC, IL10, IL17F, CCL22, IL17A, IL17D, IL17C, IL6R, IL6, JAK2, JAK1, IL23A, CCL20
